Paper: PMC6178701
Source: Rummagene, which extracts columns of genes from supplementary tables. Genes are given as human symbols even where the study used another organism, and not in the table's order.

Column: RTH2-2-696.nxml--Unnamed_0
Caption: individual values of basic blood tests of the healthy donors are shown in Table **2**  Clinical characteristics and biological values of the donors whose blood was used for throboelastometry and thrombin‐generation experimentsD1D2D3D4D5D6D7D8
Genes (5): ACKR2, DIO2, DIO3, MAB21L3, UBA7
